Paper: PMC3573122
Source: Rummagene, which extracts columns of genes from supplementary tables. Genes are given as human symbols even where the study used another organism, and not in the table's order.

Column: pgen.1003291.s020.docx-0-Unnamed_0
Caption: regulated by miR-199a-5p and their altered expression was confirmed in vivo (Figure S11 and **Table S4**)  List of the 133 genes modulated by miR-199a-5p in lung fibroblasts that are also dysregulated in lungs from C57BL/6 mice 14 days after bleomycin treatment.(DOCX)  Click here for additional data file
Genes (133): ADAMTS4, AKAP7, ANAPC13, AOX1, ARAP3, ARHGAP12, ASGR1, ASPH, ATP9A, BTRC, CABYR, CACNB3, CAV1, CAV2, CCNA2, CCNB2, CDH2, CDKN1B, CDKN3, CDT1, CENPA, CENPH, CENPN, CHAF1A, CHCHD10, CHTF18, CIMAP1B, CTF1, CTNND1, CYB5B, CYP2S1, CYTL1, DALRD3, DECR1, EIF2S1, ELN, ENO3, ENPP2, EPAS1, FAM20C, FSTL1, GGCX, GGT5, GINS1, GINS2, GPR20, GSTA4, HDAC6, HES6, HIP1R, HMGN3, INCENP, ING4, IQSEC2, KCNN2, KCTD14, KIT, LBH, LDAF1, LPCAT2, LRRFIP1, MAGI1, MAP3K11, MAP3K5, MBOAT1, MDGA1, MEGF6, NBL1, NCBP2, NEDD4L, NHLRC3, NIPAL3, NUBP1, NUSAP1, OTUD3, PMEPA1, PNKD, PNPLA6, POMGNT1, PPFIBP2, PPP2R3C, PRC1, PRELID2, PRICKLE1, PRMT2, PRPS2, R3HDM2, RALGAPB, RASGRP2, RBM24, REEP5, RGMB, RIGI, RNASEH2A, RNF141, ROBO4, RRM2B, RTCA, SAXO2, SELENBP1, SGIP1, SH3D19, SIRT5, SKA1, SLC2A6, SLC35G1, SLC39A14, SLC40A1, SMARCC2, SMS, SMURF2, SOCS1, SORL1, SPC25, SPON2, SREBF2, STX3, SYNGR1, TCEAL1, TDG, TGFB3, TGFBR1, THBD, THBS3, TMEM164, TMEM45A, TRAIP, TRAK1, TSPAN13, TST, TTC39C, UBE2V1, WASF1
